Paper: PMC5711945 (part 2 of 2)
Gene lists read by software from the paper's tables and supplementary files (Rummagene). Names were converted to human gene symbols, whatever the organism studied; row order is not kept.

Column: 41598_2017_16603_MOESM2_ESM.xls-T1_Slow_vs_Control-hgnc_symbol
Caption: over the 3 time points in the time course analysis of DESeq2 (Supplementary Table **S4**)  Supplementary Table S4
Genes (6): IGFBP7, COL4A5, KCNF1, LIMS2, MYOCD, PDZRN4

Column: 41598_2017_16603_MOESM2_ESM.xls-T2_Slow_vs_Control-hgnc_symbol
Caption: over the 3 time points in the time course analysis of DESeq2 (Supplementary Table **S4**)  Supplementary Table S4
Genes (148): A2M, CPLX1, CDC6, NPTX1, MCM10, CLDN1, ZBTB4, CLEC12A, CBX7, GASK1B, TOM1L2, CXCL16, PCSK6, SH2D5, C1R, PPA1, CDK1, MMRN1, BUB1, CKAP2L, ADAM28, TF, IL33R, PLK4, MYBL1, CD53, CCDC142, RACGAP1, ESPL1, SACS, MCM3, STAT3, BUB1B, ATAD2, MCM4, DTL, HSPH1, KIF14, CISH, LUM, DCLK1, KANK4, MKI67, CTIF, VCAM1, WFDC2, POLE, MCM6, FAM111B, LY6E, RCN1, PLCB2, NPEPL1, CHST4, BCL2L15, GRID1, FANCD2, CFI, LRRC18, SLC39A14, LDLRAP1, CCDC80, C1S, SMOC2, ADRA2A, ANKRD53, CDCA2, C1RL, FANCM, ATP8B4, MYBL2, PPP1R1A, PI15, RRM2, SGO1, KCNK2, NEURL3, PTPRC, MRC1, AQP3, FNDC1, OSMR, MSR1, GCGR, NUSAP1, TIMP1, TBXAS1, NARF, UNC5CL, DUSP9, NPR3, CLEC2D, DNA2, LCP1, SESN3, CLEC2B, TIE1, SLC60A1, TREH, LAPTM5, KRT23, CLSPN, DUSP5, ANLN, DIAPH3, ACSL4, ECT2, RTN4RL1, CD74, PDE6A, ITK, COL3A1, BRCA1, CD2, CNKSR1, SLC6A17, PCGF2, GGH, BRCA2, CSAD, NTN4, PLA2G7, C6, ISYNA1, SELP, SOX13, HELLS, APOA1, MCM2, CEMIP, KIF11, KIF22, ARHGAP15, STK32B, CIITA, CD180, DCDC2, SLC12A2, HSP90AA1, TOP2A, SAMSN1, INHBA, EMP1, FGF9, NCKAP1L, WDR91, PGBD5, TYROBP

Column: 41598_2017_16603_MOESM2_ESM.xls-T1_Affected_vs_Control-hgnc_symbol
Caption: over the 3 time points in the time course analysis of DESeq2 (Supplementary Table **S4**)  Supplementary Table S4
Genes (33): HAND1, CHL1, SV2C, GPN1, MYLK, IL17B, MYL9, ACTN1, FOXF1, TBXAS1, COL4A5, TSPAN13, MYH11, SLC6A1, KCNQ4, GDF10, CACNA1H, MYOCD, TAGLN, PLIN1, ACTG2, PDZRN4, CACNA1C, ADCYAP1R1, LIMS2, KCNF1, NKX3-2, ROR2, ARHGAP28, TRPC4, FLNA, KCNMB1, CHRM2

Column: 41598_2017_16603_MOESM2_ESM.xls-T2_Affected_vs_Control-hgnc_symbol; 41598_2017_16603_MOESM2_ESM.xls-T3_Affected_vs_Control-hgnc_symbol
Caption: over the 3 time points in the time course analysis of DESeq2 (Supplementary Table **S4**)  Supplementary Table S4
Genes (601): IRF5, NUDT7, TTC39A, GDF15, CD84, RGS16, RASSF2, SMC4, PLA2G7, BRCA1, LY9, ACSL4, MYO1F, KIF20B, RPL22L1, WDR91, DIAPH3, EML4, EIF4EBP2, HSPH1, KCNK2, HYCC1, COL3A1, ZBTB48, PIEZO2, LOX, KIFC1, FZD4, CHAF1A, ADAM12, CROT, C22orf23, TMEM176B, CD180, CD2, RACGAP1, DARS2, NCF4, CLDN1, TMEM268, LPCAT3, SERPINE1, ANKRD53, SH2D5, AGPAT4, GLIPR2, ELF3, MIS18BP1, PCNA, KLF15, CENPI, IL18RAP, BAAT, BUB1, IL7R, MYBL2, DNASE1L3, UNC79, HAUS6, QPCT, GALNT12, IRF8, RGS6, MAGIX, TIMP1, KIF14, PPA1, PGBD5, PRKCB, MCM2, MATN2, ITGA2, RTN4RL1, FANCI, ADGRG5, CCDC80, PLEKHG1, CCDC90B, SLC34A2, MAPRE3, APBB1IP, IL6ST, OLFML1, SLC39A14, ESPL1, INHBA, NLRP3, STAT3, OSMR, TRPV2, FERMT3, PRKCQ, DECR2, CKAP4, GINS4, TGFBI, SMOC2, TLR6, APCDD1L, TTLL10, SEMA6C, TLR3, H2BC3, SACK1D, UBE2C, RCAN1, UBASH3B, DSN1, PDZRN3, BHMT, TNS4, TLR10, VWA5A, SALL3, PLAC8, CD68, LUM, TYROBP, LCP2, FANCD2, C5, APBA1, GLIPR1, RNF212, C4BPA, TMEM25, COL5A2, MINDY1, SLC37A2, SLC6A17, NEK2, FARSB, FMNL1, PARP8, PCSK6, PRR16, PDE6A, LRRC49, MYBL1, BBS7, LRGUK, TBC1D10C, FGF9, CLEC2D, LDLRAP1, ACVR1B, ESR1, STMN1, RAPGEF1, VCAM1, NCAPH, BRIP1, ME3, POPDC1, VAV1, CRISPLD2, CMTM7, MAP3K3, ECT2, G2E3, RIGI, CPLX1, CDH17, EXO1, BUB1B, CCDC149, ABCG1, TROAP, FA2H, TRIM22, TMEM72, SLITRK4, ZNF282, LPXN, CTSK, UBA7, RAD54L, CTSS, TLR1, MFAP3, ZBTB4, CD44, KIF2C, DNA2, EVI2B, HSPB3, FBN1, THBS2, THBS4, ADRA2A, PARPBP, ATP2B1, CEMIP, SASH3, ZFYVE21, CD55, NDC80, SLC12A5, BRCA2, PTPRC, PRIM2, RHOA, PSD, RUBCNL, ISYNA1, USP27X, SLCO5A1, CXXC1, CSF2RA, FAP, SLAMF7, C3, GPR65, ATAD2, DCC, FANCM, EGF, CFI, ARPC2, IRAG2, HDAC11, SLC38A5, FAM111A, SEMA3E, DUSP5, BCL2L15, ERGIC2, CLEC2B, ZNF704, TMC5, B3GNT5, VEGFC, HAS2, PTPN22, CD3D, MPEG1, SLC12A2, FKBP10, ITGAL, GALNT1, MMP9, AP1S2, GFRA1, POLN, ECM1, HOXA5, IL31RA, KIF22, FGD3, PTPN6, CSTB, ASPNAT, GPC3, DYNC1I2, CDCA3, DLGAP5, CARNMT1, HSPA5, GCGR, ZFP3, DGCR2, CCNP, PKP3, GXYLT2, ALDH1L2, COXFA4L3, LAP3, ABCA12, CLSPN, C6, GPN1, TACC3, CORO1A, TBXAS1, DDX60, ZNF398, QRICH2, DPP10, JAK3, CDC45, SLC26A2, ALOX5AP, GGH, CCR6, CDC6, MCM4, TNFRSF11B, MTFR2, FGL2, ESRP2, LCP1, ATP6V1B1, BTK, LAPTM4B, COL4A5, SELP, MAML3, TM4SF4, TOP2A, CXCL16, RHBDL2, EMP1, TSPAN6, HSP90AA1, LIF, NFKBIZ, TAP1, IKZF1, ACP3, FYB1, SACS, CDCA2, CD48, CCR2, TNK2, FSTL1, SNX20, PDE4B, IRF4, SLC8A3, AIF1, LCK, CD53, CDC7, FNDC1, TLR8, DGKI, TOM1L2, CDC23, RAC2, ANLN, GNG2, MORC2, SLC1A4, ALDH1A3, WWC2, KLHL6, CD40, DCDC2, C1R, NUSAP1, C3orf18, CDK1, BCAT1, NCKAP1L, BPI, SOX5, DNAH10, UBE2L6, TMEM164, MCM10, SLC10A7, FAM111B, PDE10A, C1RL, KCTD13, RUNX1, SLCO2B1, EOMES, ATP6V1C2, MACC1, CLEC12A, KIAA1755, CLEC5A, WFDC2, LY86, GLIS1, MS4A7, TICRR, RUNX3, HELLS, SAMD9L, EGR2, CD74, TREH, TMEM200A, WDR76, PPP1R1A, CSF1R, RCN1, CREB3L1, CLEC4E, PCGF2, KIF11, KRT23, CARD11, DTL, TF, TESPA1, UNC5CL, MKI67, ESCO2, TAGAP, LAT2, IQCE, TPX2, SHISA3, CSAD, GRID1, LMBR1L, BCL10, TLR7, CKAP2L, CORO1C, LRRC18, IKBIP, LOXL2, PLCB2, CCNA2, SELL, TMSB10, PER1, ATP8B4, DCLK1, TRIM9, IL33R, MAD2L1, FILIP1L, EMB, CPAP, STK32B, DDR2, BIN2, CD3G, SPRY4, KLRG1, KCNAB2, ITGA4, TSNARE1, ITK, NEURL3, CLXN, ADGRG3, UBXN10, NARF, E2F3, C1S, CCNB3, ZBP1, MMP13, CIITA, FAM114A1, C3AR1, ACOXL, GPR34, DUSP26, RAD51AP1, BAK1, SMC2, CREB5, NUCB2, COX11, A4GALT, PLAUR, IRAK4, PCSK1, MSR1, LMNB1, INPP5D, CSNK1G2, SFTPD, COBLL1, TMSB4Y, IGFBP2, ADA2, CENPE, CENPA, PLA2G2C, AKT2, PYM1, SGO1, IL34, NTN4, PTN, RTKN, AGMAT, RBSN, CENPL, PHYHD1, LSM6, EPAS1, GIMAP7, IQUB, MMP19, ESM1, SESN3, A2M, NPR3, LYVE1, FAM78A, SAMSN1, SCNN1G, RGS18, DOCK2, SPC25, MCM6, ITGA8, ADAM28, ABCA13, DNAH5, SMTN, KNL1, KIF15, DUSP10, MILR1, NR1D1, NQO1, CBX7, NPNT, CRACR2A, ANGPTL4, SPON1, ITGB1, SIRPB2, GATA2, RRM2, MMRN1, CCDC183, RIPOR3, MAP7D3, SLC60A1, IL13RA1, ATG13, TENM4, ARHGAP15, GIMAP2, SLC39A12, WDR97, JAML, MELK, GEN1, RAB39A, SPP1, PI15, NPTX1, SCLY, APOA1, LAPTM5, ITGAX, GAS6, STOX1, IRF1, SIM1, POLE, UGGT2, KIF24, NLRP1, DAPP1, DKK2, TMTC1, CTIF, ITGA11, MARK2, CISH, RGS10, RHOU, KANK4, SYK, ZMPSTE24, PLK4, CHST4, TRAIP, RARRES1, LRRC63, NCAPG2, OSR1, STING1, S100A6, TTK, ADAMTS4, MDFIC, PIK3AP1, VWDE, CNPPD1, ABCB6, MYH15, NCAPG, CNKSR1, GIMAP4, DEPDC1, MCM3, IKZF3, ARPC5, CX3CR1, KLHL25, HCLS1, MMP2, GYG1, MARCKSL1, CLEC7A, MRC1, NEXMIF, SEC24D, CPXM1, AQP3, SPC24, NOD2, CDCA5, ECHDC3, DCK, ADAMTS18

Column: 41598_2017_16603_MOESM4_ESM.xls-IPA_pathway-Supplementary_Table_S6_DEGs_in_the_Hepatic_Fibrosis_Hepatic_Stellate_Cell_Activation_Pathway_Identified_by_IPA
Caption: cell activation pathway” was identified as the top pathway in multiple comparisons (Supplementary Table **S6**)  Supplementary Table S6
Genes (54): TNFRSF1A, COL11A1, TGFB3, COL4A1, FN1, MMP9, COL1A2, EGF, TIMP2, TGFB2, CCL2, MMP13, COL4A3, CSF1, COL6A1, COL9A1, SERPINE1, IFNGR1, COL15A1, COL4A2, LBP, COL1A1, EDNRA, BAMBI, TNFRSF11B, TNFRSF1B, ICAM1, CCL5, MYH11, CCR5, LAMA1, IGF1, TIMP1, IL10RA, VCAM1, EDN1, IL18RAP, CD40, FLT1, MMP2, COL6A3, NFKB1, COL7A1, A2M, FAS, IL4R, IL33R, CCL21, IL36R, ACTA2, COL12A1, VEGFC, COL5A2, COL16A1

Column: 41598_2017_16603_MOESM4_ESM.xls-IPA_upstream_regulator-Supplementary_Table_S6_TGFB1_was_identified_as_the_top_upstream_regulator_by_IPA
Caption: cell activation pathway” was identified as the top pathway in multiple comparisons (Supplementary Table **S6**)  Supplementary Table S6
Genes (1008): RPL21, SHH, COL9A1, PAX7, IL21, VEGFA, E2F2, LMNA, HDAC3, NRAS, HOXC9, CXCL12, HNF1A, NFE2L2, TGFBR2, CD44, ELF3, GLI2, PLIN5, SLC4A1, TXN, KLF2, TFAP2E, VTN, IGL, E2F5, PDGFB, BTNL2, OLFM2, ABCB4, REXO4, FILIP1, ELF4, BMP7, EFNA5, HNF1B, TGFB1, SKI, C5, IFNL1, FAS, HSD11B1, GSK3B, DKK2, IL2, MORF4L2, BAG6, IL17A, NEUROG1, RFX1, IGFBP7, JUNB, CSN1S1, IL3, MYD88, FOS, IL1B, SPOCK1, SOCS1, SERPINE2, GNA12, PRKCD, FN1, MYB, AGTR1, HTT, AHR, HYAL1, CTNNB1, P2RY4, ADM, RBCK1, MAP3K1, HES1, STAT5B, HEY2, FH, GATA6, IL1A, CDX2, ERBB4, HAS2, LOXL2, HOXA10, LRPAP1, ITGB6, KDM5A, MITF, SMAD6, FGF3, FBLN2, SMOC2, MIA, CCL2, PPBP, MYC, KCNMA1, MAPK1, ACKR3, IGF1, JAK1, EGF, IL6ST, APCS, S100P, CREB3, TGFB3, PIAS1, POR, NPSR1, IL11, ETV3, MIF, TSC2, DPP4, TFCP2, GDF10, LCN2, FBXO42, PTK2, RARA, CCL18, COMMD1, RBL1, IL15, MB, IGF2, FOXF2, S100A9, SAMD4A, NCF1, OTX2, MAPK9, PPM1A, NR4A2, GIT1, TNFRSF1B, PRKG1, CD40, PHIP, LAMC1, BRAF, MED13, S1PR2, PSMD6, LIMK1, GLI3, HSP90AA1, FBN1, EZR, NDUFA13, ITGAV, GPS2, FGF16, MRPL12, MAP4, FGF10, PML, TBXT, FADD, SEMA3F, RUNX2, ID1, LPA, PRKCE, EDNRA, FOXO1, CHI3L1, PKN1, BRD2, LMAN1, JUND, TRPV5, RETN, PLAT, NSMCE3, SLC2A1, SENP1, SMARCA4, MMP1, EP400, NOS2, CSF3, EMP2, DEK, RET, ZBTB33, GKN1, PCK1, SLC8A1, WNT5A, DNAJC15, STK40, KDM3A, CSF2, RABL6, NFKBIE, ITGA5, SST, ITGB3, CDH11, PPP2R2A, HIF1A, ATF3, GSN, EIF2AK3, E2F8, NAB2, RFX3, THPO, RELA, SREBF1, CTSO, BNIP3L, YAP1, LGALS3, ZNF746, MED1, TFAP2C, PRKAA2, PPARA, GDF2, F3, ITGB1, OLR1, CD99, COL3A1, TNFSF13B, CEBPA, SNW1, MGAT5, RRM2, TNFSF11, AR, OGA, E2F3, GLIS2, NKX3-1, STK11, IL10, NFYB, MYOC, ZNF91, RHOJ, THRB, IGFBP4, TMPO, PRNP, EFNA4, SRF, COL4A2, SCIN, KL, F2RL1, HCAR2, SREBF2, ALKBH5, MST1R, ZMYND10, PSMC4, FBXO32, PIK3R1, RGS9, IL1RN, CACNA1C, EPAS1, HDAC5, VWA8, KLF5, PRKCB, NR0B2, HOXA2, ACOT8, BMX, CACNB2, AQP1, ADCYAP1R1, PRDM2, NLRP3, ERBB3, TP73, TAC1, TYROBP, DGCR8, MOS, PKD1, SULT2B1, PTGS2, APOC3, HNRNPA2B1, OSM, NR1H3, AQP7, PRKCA, FBXW7, IKZF1, RGS16, PDPK1, SMARCA1, GNA15, GLIPR1, AGT, TFRC, BCL6, HOXD3, VDR, CREBBP, ELOVL5, PRL, ZNF433, SLC39A8, CDX1, BMP2, RBPJ, CCDC22, RXRA, FKBP4, ARID5B, TRIM72, REL, HLF, SEC16B, MBD2, RPSA, RICTOR, NEDD4, CHUK, CSF1R, PTH, SBDS, CTSS, ICMT, VCAN, PRKN, NFATC1, ABLIM3, CCN5, NPR1, TYMS, HNF4A, HAND2, PTH1R, IKBKB, EEF1A1, SKP1, OCLN, AKT1, TWIST1, DNAH8, GRK2, MLLT3, KLF15, RDH5, FOSL1, USP36, TNF, ZNF350, LAMA5, CD40LG, SF1, P2RY1, TP53, ALDH2, EZH2, RBX1, SEMA7A, CACNA2D1, IL7, BLTP3A, PROC, CCN2, CDH1, MAFG, NGF, NREP, EGLN3, ADCYAP1, BARX2, SMAD1, CD38, ATF4, PTGES, C3, STAT4, GFRA1, NET1, FOXO4, DIABLO, ADIPOR2, PPP3CA, ALDH1A2, PGR, VSX2, RRP1B, SCGB1A1, ATP7B, ZNF687, FERMT2, SURF1, LTBP4, PTMS, ARHGDIG, MT-ND2, SOD1, YBX1, SMAD7, FAAH, NR4A1, ETV1, CLDN2, LEPR, HSD17B10, MMP9, SPI1, ESRRA, FOLR1, RBMS1, CBFB, FGF18, ADA, HDAC1, DDR2, DEF6, CCNE1, SMAD2, PSMA2, SMAD4, KITLG, TBX2, PLN, TOR2A, SATB1, PPARD, INHA, HDAC6, CYP27B1, CDKL2, NFE2L3, RASSF1, DYRK1A, POU5F1, SPP1, CLDN4, NFKB2, CR1L, ATP6V1B1, ATF6, GPD1, KEAP1, DYNLRB1, HDLBP, PLG, WWTR1, SPDEF, BMP6, EFNA3, GAST, SAMSN1, TNFRSF11A, HRAS, SYVN1, COL18A1, ACSL5, HRG, PPIG, ATIC, RXRB, FRS2, PURA, PDX1, TAF4, GPX1, IL5, MAZ, NUPR1, CFI, NR1H2, ADRA2B, FOXO3, ETS1, GABPB2, ESR2, ACTB, FGF7, SIRT1, PTPRCAP, SOD2, TNFAIP3, ERG, MMP7, APP, RGS11, MYCN, SOX9, GATA2, SDR9C7, MAFK, HMGA1, HOXC6, ETV4, AVP, BTG2, GATA4, SUMO2, CEBPB, STUB1, MYH9, LRP1, TGM2, RETNLB, IL13, ATP8A2, AQP11, SPHK1, SPARC, IL6, RHOA, PRKAG3, ZNF217, BRD4, USF2, SNAI2, PNPLA2, MECOM, SP1, MED28, C5AR1, RORC, THSD4, H6PD, ROCK1, TFAM, PRCC, NR1I3, DMRT1, NR3C2, S100A4, FGF21, NR4A3, SIPA1L1, ZMIZ2, ID3, CXCR4, ARNT, ANKH, MAP3K14, SIAH2, ABL1, NR1H4, ADORA2A, ETV5, ALOX5, E2F7, PAX6, CHEK1, ERBB2, PTHLH, WNT3A, PDGFRA, CTNNA1, XDH, EIF3I, STRAP, DSC2, GBP2, ITGBL1, BCL2L1, JUN, CDK9, TIMP3, RARG, LYN, MXI1, STXBP1, TNFSF12, PURB, SLC29A1, RBM3, TERT, VGLL3, PSEN1, PARD6A, LPXN, FBLN5, SFTPC, SKIL, CXCR3, RIPK2, DDR1, RAB23, STX2, FES, IFNG, FSCN1, E2F1, BACH1, CX3CL1, PGF, ZMIZ1, LSM1, ACOX1, TAF4B, MRPL14, GRID2, PLIN1, ROCK2, NOTCH3, PAX3, MAPK11, LDLR, NFKB1, MTPN, RXRG, FLT3, FGFR2, C2, SRRM1, ADAM10, DAP3, MAFF, HNRNPAB, MYCBP, TGFB2, SOX4, CDKN1A, FRMPD1, JAK2, FOXF1, SMARCD3, IRF8, DICER1, FOXA1, TCF3, HEYL, NR3C1, ABLIM1, MED12, F2R, JPH2, TSC22D1, MAP2K1, STK4, HOXB8, LEP, FGFR1, LTB4R, HNF4G, CEP290, IL10RA, MAPK14, HLX, ISL1, HAS1, CHCHD4, CFTR, TNNC1, SPTLC2, FGF2, FMO3, FKBP8, RBL2, FOXA2, CGA, CBLC, SMAD3, HUNK, EGR1, AGER, CAT, HGF, RB1, F2, WWOX, TFF3, SCUBE3, RAB27A, CREB3L1, DYSF, CSF1, ESR1, APOE, DCN, MET, DKK1, KLRC2, PAX9, NUBPL, ESRRG, RLN2, EPO, NKX2-1, FOXL2, NOX4, ADORA2B, CCND1, H3C14, MYO1A, AKIRIN2, MYL11, IGFBP2, HIC1, SASH1, SOX2, CD1B, CIDEC, PTEN, APBB1, PRKAA1, SP3, NRG1, GCK, RPS20, ICAM1, STIM1, IL27, HIPK2, MYH11, CUL1, FOXG1, CEBPE, TFAP4, PRLR, OGT, COL4A3, TCF7L2, CAV1, MAP4K4, STAT3, CUX1, THBS1, PPP3R1, NEDD9, MAPK8, WT1, TMBIM1, NFYA, SERPINA4, FGFR4, BID, RGS7, HDGF, PDLIM2, WNK3, EHD3, ITGA3, CIP2A, MALSU1, RBM5, INS, PLAGL1, SUMO3, RAF1, RARB, TOX3, IFNGR1, RXFP1, BTBD7, CDC25B, HDAC10, LTA, CDC45, PTGES3, FST, CHCHD6, ANGPT2, TRADD, ITGA4, RCE1, INHBB, TAL1, KRAS, HMGB1, HDAC2, POU2F1, CDKN2A, CASP1, IKBKE, ATG9B, TIMP1, NUP155, SNAI1, BHLHA15, NCOA4, ZNF140, LETM1, LHX1, SH2B3, BMP4, DLX4, CBX2, NFKBIA, RYK, ANXA2, TRAF2, KLF6, FAM3B, GH1, POU4F1, INSR, FOSB, APC, LEF1, PAPOLA, ITPR2, EFNA2, ENG, TNFRSF1A, STAT5A, WNT1, FSHR, MACROH2A1, TOP1, TRIM24, TREM1, CITED4, MAP1B, SMO, PPARGC1A, IRS1, PIN1, CAVIN1, RHO, DPP3, ZNF24, KDM5B, CPT1C, UBD, ADAMTS7, TCF4, S100A14, ERCC4, UXT, ETS2, GATA1, STAT6, TOP2A, IFNA2, HDAC4, HNRNPA1, YY1, CD24, CUL4B, MGP, MMP12, CNOT7, RAC1, TNFRSF8, PNKP, PTGER2, KLF4, IL6R, IL18, CYP19A1, FECH, HSPA5, MTA1, LAMA2, SERPINH1, LMNB1, ACVRL1, NT5E, IFRD1, ING2, FOXM1, TNFRSF11B, NOTCH1, PPARG, HOXC8, MECP2, MLXIPL, NFAT5, PCBP1, GCG, PPP1R14B, STXBP2, SMARCB1, BDKRB2, MUC1, KIF26B, SCAP, HIF3A, CEBPD, PI4K2A, KCNK9, SLC25A13, PPP2R5B, KMT2D, PDGFC, TLR4, KRT14, SH3KBP1, MYBL2, ABCC8, IL4, SFRP1, FOXJ2, JAG1, TGFBR1, SPINT2, ATM, IGF2BP1, MAT1A, LGALS1, ARRB2, HOXD10, MTOR, PFN1, LTBR, NOG, EGFR, APEX1, TLR7, CLCN5, L1CAM, MAPT, ADAMTS12, MORF4L1, FGF1, EP300, S100A6, STAT1, CBX7, YY2, FOSL2, LRP6, TNFRSF6B, UCP1, IRF1, EGLN1, LCK, INVS, CLDN7, LYL1, NKX2-3, GFUS, PPARGC1B, CAV2, GAPDH, BIRC5, MDK, PRKCZ, VHL, GLI1, ASGR1, CXCL8, MEOX2, SRC, KIT, ACTG1, CNR1, LGR5, FHL2, BCL2, ACE2, CALCA, PLAUR, RARRES2, TGFB1I1, ABLIM2, CDK4, ADIPOQ, NPPB, VCAM1, SPRY4, ALDH1A1, E2F4, AHNAK, EDN1, IKBKG, IGFBP3, CCN1, TIPIN, ITGB2, IL1R1, CASZ1, MOG, YBX3, NTRK2, CBX5, GNA13, ID2, COL1A1, IGF1R, CTLA4, INHBA, HSF1, BMPER, TAF1, TP63, MRTFA, SCGB3A2, ABCD1, ADGRF5, PKM, LONP1, NR1I2, CCR5, PPP2R5C, MYOCD, CYP2J2, APOA1, CFD, RORA, RTKN, CAPNS1, ZBTB14, LIF, IL37

Column: 41598_2017_Article_16603.nxml--Up-regulated_DEGs_in_the_rapid_group
Caption: between the rapid and slow groups among all time points (q-value < 0.05) (Table **1**)  Overview of 70 significant DEGs comparing rapid and slow groups (q-value < 0.05)Gene SymbolCOL1A1COL3A1COL1A2COL5A1COL6A3COL6A1LOXCOL6A2PAMR1CDCA8COL11A1COL15A1C1QTNF6FNDC1FN1CCDC80MFSD7FBLN1NID2COL4A2FAM69BNDNCOL4A1HTR7PCOLCEOLFML2BTK1aC15orf39RCN3MFAP2HSPG2PRSS35MMP2FBN1CD248FOXRED2GXYLT2FSCN1ENSCAFG00000008741bENSCAFG00000012963bBGNFASADAMTS2PXDNSPARCTHBS1KCPLRP1CERCAMITGA5BMP1FSTL1PTGFRNDown-regulated DEGs in the rapid groupUGT1A6NAT8R3HDMLLIX1PRLRSCD5cFMO2OAT3/SLC22A8SIENSCAFG00000003760bSLC26A4ENSCAFG00000000799bHEPACAM2IDO2PECRMT-ND3ABCA4
Genes (65): NAT8, HTR7, MMP2, OLFML2B, COL1A2, ABCA4, IDO2, CCDC80, PCOLCE, COL1A1, PXDN, TK1, COL6A1, KCP, LIX1, PTGFRN, SCD5, PRMT2IP, SI, FNDC1, FSCN1, LOX, COL5A1, COL6A3, COL4A1, FSTL1, FOXRED2, COL11A1, MT-ND3, LRP1, NID2, HEPACAM2, PAMR1, FN1, PRLR, DIPK1B, GXYLT2, FBN1, NDN, RCN3, MFAP2, SLC49A3, COL3A1, CERCAM, COL6A2, ITGA5, COL15A1, FBLN1, UGT1A6, SLC26A4, PECR, R3HDML, FMO2, SPARC, C1QTNF6, HSPG2, BGN, FAS, ADAMTS2, CD248, CDCA8, PRSS35, COL4A2, THBS1, BMP1
